Source: Rummagene, which extracts columns of genes from supplementary tables. Genes are given as human symbols even where the study used another organism, and not in the table's order.

Genes (11): KRT1, KRT37, KRT71, KRT4, KRT20, KRT19, KRT32, KRT38, KRT31, KRT34, KRT23
Column: fcimb-11-594808.nxml--Antigen_1
Caption: values for targeting specific gene loci of K-serogroups in each tube are listed in **Table 3**  Identification matrix of gene targets in a three-tube multiplex ligation reaction based on probe melting curve analysis (MLMA) systemK1K4K19K20K55K63K34K65K49K48K30K21K67K69K71K38K37K33K32K31K23

Paper: PMC7953158
